Gene lists read by software from the paper's tables and supplementary files (Rummagene). Names were converted to human gene symbols, whatever the organism studied; row order is not kept.

Genes (31): AP2A1 AP2B1 BIN1 CAV1 CAVIN1 CHMP4B CLTA CLTC CTTN DCTN1 EEA1 ERC1 FLNA FLNB FLNC HSPA8 ITGB1 MIA3 MSN NAPA PDCD6IP SH3GL1 SNX9 TFG TLN1 TLN2 TRAPPC3 TXLNA USO1 VCL VPS35
Column: 41598_2021_Article_99348.nxml--Gene
Caption: PEA-**1**  Unbiased proteomic screen of PEA-15 co-immunoprecipitationCLTCCLTAAP2A1AP2B1HSPA8SNX9CTTNBIN1SH3GL1CAV1CAVIN1ERC1DCTN1TFGTXLNAEEA1VPS35USO1NAPATRAPPC3MIA3CHMP4BPDCD6IPMSNFLNAFLNBFLNCTLN1TLN2VCLITGB1

Paper: PMC8494857
